Source: Rummagene, which extracts columns of genes from supplementary tables. Genes are given as human symbols even where the study used another organism, and not in the table's order.

Genes (20): ANXA4 ARG1 BTK C3AR1 CAMP CASP10 CDC20 CEACAM1 CEACAM8 CLEC5A COL17A1 CTSG CXCL2 CXCL3 CYBB DAGLB ELANE EPX FGFR1 FUT4
Column: main.nxml--Gene_Id; main.nxml--GENE_ID
Caption: or up- (in red) regulated genes and the pathways where they are involved. In **Table 2**  CML gene expression profilingANXA4ARG1BTKC3AR1CAMPCASP10CDC20CEACAM1CEACAM8CLEC5ACOL17A1CTSGCXCL2CXCL3CYBBDAGLBELANEEPXFGFR1FUT4

Genes (20): GRN GSN IL18 ITGAM LTA4H MAP2K1 MMP8 MMP9 MPO NECTIN1 OLR1 PGLYRP1 PLAU PRG2 PTX3 RNASE2 RNASE3 SPTBN1 TM7SF3 TNFAIP8
Column: main.nxml--Gene_Id_1

Paper: PMC7202852
